Paper: PMC6952907
Source: Rummagene, which extracts columns of genes from supplementary tables. Genes are given as human symbols even where the study used another organism, and not in the table's order.

Column: cells-08-01650.nxml--Gene
Caption: stained samples were visualized by using confocal microscopy. The antibodies used are listed in **Table 2**  List of primary and secondary antibodies used in immunocytochemical stainingBRACHYURYGATA4NANOGOCT4SOX2TUJ1YAP
Genes (47): DNMT3L DPPA3 ESRRB FGF4 FOXA2 FOXF1 GAPDH GATA4 GATA6 GDF3 HMBS ITGA2 ITGA5 ITGA6 ITGAV ITGB1 ITGB3 ITGB5 KLF17 KLF2 KLF4 KLF5 LATS1 LATS2 LIFR MIXL1 NANOG NCAM1 PAX6 POU5F1 PRDM14 RAC1 RHOA ROCK1 SALL2 SOCS3 SOX11 SOX17 SOX2 SOX7 STAT3 TBX3 TEAD4 TFCP2L1 YAP1 ZFP42 ZIC2

Column: cells-08-01650.nxml--Antibody
Genes (5): GATA4 NANOG POU5F1 SOX2 YAP1
